Paper: PMC4787009
Gene lists read by software from the paper's tables and supplementary files (Rummagene). Names were converted to human gene symbols, whatever the organism studied; row order is not kept.

Column: 12885_2016_Article_2212.nxml--Protein_name
Caption: Protein expression was measured by immunofluorescence using methods previously described [**2**]  Sources of antibodies and the dilutions used in this studyNCOA3AKTBRCA1CCNB1CCND1CDH1CDK2P21P27Claudin7CTNNB1EGFRHER2HER3ERCC1ESR1H2AFXHER4HIF1aIGFBP3IGFBP5ERKMAP2K1METMLH1MSH2MSH6MYCNFKB1SERPINE1PGRPMS2TP53PTENRB1RPS6PAISNAI1STAT3VIM
Genes (26): AKT1, BRCA1, CDK2, CDKN1A, CDKN1B, CLDN7, EGFR, ERBB2, ERBB3, ERBB4, ERCC1, HIF1A, IGFBP3, IGFBP5, MAPK1, MET, MIER1, MLH1, MSH2, MSH6, MYC, NCOA3, PMS2, PTEN, SERPINE1, SNAI1
